Source: Rummagene, which extracts columns of genes from supplementary tables. Genes are given as human symbols even where the study used another organism, and not in the table's order.

Genes (20): LPP, TRPV6, CELSR1, SMG1, RAI1, BRWD1, TBC1D2B, PGR, DBNL, ANKLE2, MAP1B, CCDC144A, RALGDS, PHF21A, OBSL1, TRAPPC9, VEGFA, SHROOM3, ELFN2, GRIP2
Column: 12967_2022_Article_3440.nxml--Gene_name
Caption: the methods. The mutation data consisted of somatic mutations from ovarian cancer tissues in 3**1**  List of genes and known functions of the top 20 genes mutated less than expectedPMNUUKCYESOM

Paper: PMC9134657
